Source: Rummagene, which extracts columns of genes from supplementary tables. Genes are given as human symbols even where the study used another organism, and not in the table's order.

Genes (35): HRG, SFTPB, CTSK, COL11A1, MMP9, VIM, VEGFC, OLFML2A, CYP2E1, MMP13, EPHA3, APOC3, RIPK4, SFTPC, FGG, ENPEP, PLXDC1, COL6A2, TMEM176B, OLFML2B, DLX5, APOH, GC, FGB, IBSP, AMBP, FBN1, C3, CSPG4, PRRX1, SFTPD, MYRF, APOB, FGA, COL6A1
Column: 12935_2021_Article_2068.nxml--lncRNA
Caption: metastasis vs lung metastasis, involving in seven DElncRNAs and seven DEmRNAs, were detected (Table **5**)  Nearby targeted DEmRNAs of DElncRNAs in tumor tissues from bone metastatic sites compared with lung/liver metastatic sites of breast cancerSymbolCLCC1LRRC15LEF1MAGI2VLDLRRARRES2TBX5PRNDRASSF2KCNJ15KCNJ6TRAM2HOXD9HOXD10HOXC13HAND1SEC23APLEKHA6OR1F2PTNFRSF10C

Genes (11): KCNJ15, CLCC1, HOXD10, HAND1, RASSF2, HOXC13, TNFRSF10C, TRAM2, LEF1, RARRES2, VLDLR
Column: 12935_2021_Article_2068.nxml--mRNA

Genes (19): HOXD9, HAND1, MAGI2, HOXD10, HOXC13, PRND, SEC23A, VLDLR, TRAM2, TBX5, LRRC15, KCNJ15, PLEKHA6, RARRES2, TNFRSF10C, CLCC1, RASSF2, KCNJ6, LEF1
Column: 12935_2021_Article_2068.nxml--Unnamed_4

Genes (1254): AHCYL2, RANGAP1, SRGAP2, FOXN2, PTH1R, ZNF778, SKIC8, KLF11, CORO1B, PRRC2C, NDRG1, TIMP3, FAM76A, KCNK5, STARD8, SHOX2, SERF2, HARS1, NKX2-1, IBSP, GGA2, XPO4, ALDH2, EDIL3, DHCR24, CDK10, RABGGTA, PTCD2, SZRD1, CHN1, MTCL2, MZF1, KLF6, GNAZ, PTP4A3, NAP1L1, TRAK2, TIMP4, WDR6, YIPF5, ZNF263, RAD51B, SLC39A9, TMEM123, EXOSC9, ENOX1, MRS2, ZMYM3, GPRC5B, TNPO1, BSG, HDGFL3, FOSB, GRP, ITGBL1, CLEC4A, PSMC3IP, CDK14, ITGB3, S100A12, YIPF3, NFKBIL1, POLR1C, ALG12, CALB2, CALHM2, MTCH1, RFX7, ZNF335, KIAA0930, DIXDC1, XPC, CSPG5, RXFP3, SLC25A42, RORC, ZBED1, NUP54, CNKSR1, VSNL1, TAF11, ZNF500, AK5, MIPEP, TAP2, PPAT, CCS, CACNA1B, DNAJC1, COIL, TENM4, ST6GAL1, ECHDC3, MS4A2, TTBK2, HS3ST1, C5orf15, PPP1R13B, DIDO1, WT1, SIDT1, SPRR2B, HOXB13, NPEPPS, TGFB1, STRN, CDH13, BTF3, KLHDC3, MAP2, DTNB, NECAB2, CRLF1, ZSCAN32, PASK, VKORC1, DAAM2, CAPN6, EI24, RUNX2, LEF1, SULT1B1, GNAI2, EMP3, C21orf91, EIF2S1, LIN37, CPTP, MICU1, CLDN18, SREK1IP1, TMED7, KLHL20, MTHFD2L, EDEM3, SCNN1B, MTMR9, TOP3A, DLGAP2, NR2F2, ELF3, ITGAV, CBX5, TMEM176A, PRPS2, RNASE6, ASPA, INVS, POMP, SRSF1, TMCO1, TRABD, C3, LMTK2, SCAMP4, BFSP2, CPS1, HLA-DRB1, MMRN2, WDR91, ARHGDIA, SPINT2, COMP, COQ6, EGFL6, LGALS4, EPCAM, WFDC1, EIF1AX, ABCD3, SDF2, MYH6, ILF2, PRRX1, PTCD1, GLYR1, TCL1B, ATOX1, COX4I1, TAF7, CCDC15, CCNH, USP8, ZC3H15, HSD17B2, SLC9D1, INPP5E, NKX3-1, MSX1, FEZ1, TSC2, DIAPH1, TCERG1, CYC1, RARB, U2AF2, SUGCT, CYP4B1, CXCL9, SLC6A8, MFAP4, MYRF, KLK10, IL22RA1, RASL11B, FZD6, LRRC36, CEP350, ZNF654, PCDHGC3, AQP4, HSPA14, LAMP2, SHC3, SOSTDC1, HLA-DQB2, ZFP37, SCGB1A1, GRK2, MEF2C, KHDRBS3, DCSTAMP, HAPLN1, NOL12, STK3, EVI2A, FABP3, THG1L, CCDC121, NRXN3, SEC24D, SLC1A7, SHOX, SNAI2, CYP39A1, ANKRD6, AGPS, ELAC1, ADAM23, SEL1L3, ELF2, CCNJ, FBXL14, ITGA5, SRPX2, GGT5, ERCC8, PKP3, GSTA3, SRPK1, DGCR8, DAG1, GLG1, ENPEP, S1PR1, KLF2, MED20, MCC, BPTF, APBA3, SMG1, LMF2, SATB2, ACOT8, KRT1, MARCO, EPHA1, CTNNBL1, FAM3A, SMARCA4, KLHL22, SC5D, OTUB2, RIOK2, HRH1, SLC38A6, AGPAT2, LPIN1, RASA2, HOOK2, KCND2, HMGXB3, CDCP1, MEIS1, PSG2, ZNF197, MLLT3, NFE2L3, CERS4, STK38L, MAP4K4, ERC2, ARHGEF5, SNX7, CHRDL1, CSNK1A1, HBB, SLC6A6, KIT, PLIN3, SFRP1, MCAM, LRRC15, SPATA2L, SDC3, TGM2, LY6D, SHOC2, UTRN, AMPH, FUT2, COMMD3, CDK17, CXADR, DDA1, DHRS11, LIMCH1, EEF1D, TSPAN3, TSPYL5, VGLL4, ASMTL, FJX1, RNF114, KCNJ16, SLC39A2, DCHS1, FOXA2, GATA6, PPEF1, GOLPH3L, IDS, ACTG1, GNG11, C5AR1, PADI4, CPA1, ADAMTS5, MYO1E, SEC23A, SUV39H1, PTHLH, SERPINE2, ADGRA2, CBL, DBNDD1, UBA52, H4C3, RPAP1, ST7, ARHGAP44, CTSK, HSPH1, KLRD1, KCTD12, UBE2Z, ZNF276, EFNA1, ACADS, WDR45B, GLT8D1, GOLGA5, AEBP1, PDGFC, GFRA2, FBN1, HSPG2, OPCML, RHOBTB3, ACADL, ALB, WDR45, PTGES2, WDR13, WNT5B, GTPBP8, LRP4, DACH1, THSD4, GSTCD, TBCB, CDC42EP3, MELTF, DRC4, ATMIN, CCDC22, CNTLN, FMO3, FKBP15, CXCL12, UBR5, GIN1, CEP63, AHNAK, MAPK14, SPPL2B, AKAP13, CLEC11A, ATP1A1, NSMCE4A, MNAT1, SCN7A, KPNA3, TNFRSF8, KLK7, APOLD1, ZFP64, PREB, LYST, WIPF1, GALNT12, SLC20A1, TRIM37, POGLUT2, ARSL, MDM2, H2AC25, ROS1, RBM34, PAIP1, SLC6A13, PRORP, ATP6V1B2, SFTPB, DIO2, YJU2B, NRN1, CBLC, RRAGD, MPST, PPBP, NDRG2, SRP72, NBEAL2, FAF2, CD93, PML, UGP2, ELF5, FOXO1, TTC22, SLC6A14, ADAM12, SLC1A1, KCNK13, HSD3B2, VEGFC, ATP10A, CACNA2D2, POLR2F, NR2F6, REX1BD, TGFB1I1, DHFR, USF2, CLDN14, SH2B3, DVL3, OSMR, TNFSF8, ATG12, ZNF518A, NSD1, USP48, MYH10, YTHDC1, NFAT5, TFCP2L1, NUFIP1, ITPK1, RETREG2, CREB5, PTGER1, LIPG, ZNF277, TNFRSF14, POR, FCF1, TAS2R1, PCCA, TIPARP, RAB30, ARL15, GLRX, TLX1, USO1, DYRK1A, FST, FAM114A1, PWP2, NUP85, ST8SIA2, RGS2, FGB, CAMLG, RAI2, ERGIC2, FGL1, RASA1, GABRE, GDF5, MRPS10, MVD, KDM4C, PAK6, CLTCL1, TRIM24, SMG5, CLOCK, PCSK1N, SSUH2, CCL18, SPCS3, PFKL, MAP2K6, CNPPD1, MAP4, GBE1, SNX29, AOC2, ADAMTS6, SPOP, LYRM1, FMO1, PI4KB, MMP16, HAX1, NRAP, SCO2, PACRG, MYCT1, YES1, SHISAL1, HCRTR2, GREB1L, GLMN, RALY, ING2, TGFBR3, AADAC, SERPINH1, SLC39A14, CALCOCO2, CPA3, MOCOS, SURF2, GPAA1, NAP1L2, SLC4A3, CYP2J2, DLK2, TPRA1, PRR16, LAPTM4B, OPLAH, SOS1, PLPP1, FOS, LRRC8D, UVRAG, EPB41L2, NAT1, KCNK3, RNF128, HLA-F, HTR2B, CYP51A1, TBC1D10B, ZNF282, RBMXL2, PALM, KRT6B, TJAP1, APOL6, ARSB, PSMB10, PCDH12, OTUD4, IQSEC1, COQ8A, CRISPLD2, PLP1, MRPL22, TMEM248, EGLN2, CLN8, APBB1, SLCO1C1, RBFOX2, CD84, CST2, RNASEH2B, DLG4, GID4, RNF126, NEK1, WASL, F9, JAM3, GANAB, DACT1, DUSP1, UQCRQ, FNBP1L, LGALS1, ZSCAN26, NOX4, GTF2E1, DSC2, ZFAND1, TNFRSF11B, HDHD3, SBSPON, PLAG1, CLUL1, AP3B1, AGMAT, TCF21, PRRX2, NGFR, DZIP1, TRIM23, MEA1, PPP6R2, ITM2B, DOCK4, VCAN, APOA2, NUP58, VGLL1, DMBT1, HRH3, F2R, PDGFRB, PFDN1, PMVK, MAP1A, STUB1, PAAF1, DLX5, VEGFA, ENTREP1, DMP1, DOCK10, EPHB3, CUL4A, CSPG4, MEPE, PRDX2, NDUFA13, CFI, DGKQ, TRIP11, P3H4, TPP1, ZFP30, KRT2, CLCC1, STX8, DDX23, AHSP, EIF4G3, FKBP10, UIMC1, SIRT5, ID3, MMP15, SRD5A1, IL15, OLFML2B, ELOVL1, ZNF142, SFTPC, KCTD14, MARCKS, NXPE3, SERP1, NFYC, TSC22D1, TEAD3, TAS2R16, KLK5, GLIPR1, CKMT2, TECTA, WDR73, TNFAIP6, DRD3, DKK4, UBE2Q1, TFF2, ZBTB10, MPZL1, PHIP, TEX11, KRT5, GPI, MOXD1, ABCA4, COL10A1, XK, CHD7, ARHGAP5, DOCK3, MTMR6, INHBA, PEX6, PPP3CB, LSS, CYP27A1, MYRIP, SLC15A1, PDHA1, TMPRSS3, CTSO, CEP70, ANKRD49, LRRN3, TINAGL1, RTP4, HS2ST1, GADD45B, ADAMTS8, RNASEL, EPB41L4B, JCAD, HES1, LRRC32, PABPC3, POGLUT1, ATF7IP2, LGALS2, MIER2, GCDH, DCTD, TMEM204, FGL2, SF3B1, SLC38A12, ZNF821, CXCL10, UBR7, HAL, PLAAT4, MAP1B, PTPN14, GJA4, FKBP5, ZSCAN16, RBMS2, RPS27, CAV2, CEP164, OR1A1, YIPF2, CLIC5, CD99, MTERF3, HMGCS2, SERPINF1, URM1, CYP1B1, DHCR7, RPL10L, TMEM231, MDK, PCP4, VLDLR, DNAJA3, KISS1, ACAA1, NSG1, HLX, C8G, SH3PXD2A, CDK7, CYP3A5, GAL3ST1, CNTN6, CMC4, TSR2, ADAMTS2, GABBR2, APPBP2, MAGEL2, FOXF2, SHPK, BAZ1A, ISL1, SACS, THRB, SLC48A1, PHKG2, TCF4, MICAL2, ESR1, EMX2, ALDH6A1, CORIN, CHMP1A, RECQL, ENTPD6, RNF130, ATG7, SETBP1, IDH3G, CAMTA1, LNPEP, C19orf73, SLC17A7, CEBPG, MMP9, SFRP4, SERPINE1, WARS1, PLCL2, GLUD1, DUOX1, UFSP2, ZNF281, PLK3, FBXW7, COL4A2, MSLN, UBL3, ZBED2, LRP2BP, PTX3, RDH14, DSG2, DHRS3, CCNT1, APOBEC3F, BARX2, COL11A1, CA5B, FUT1, BAG6, UBR2, FRS3, CGREF1, EGR1, KLHL3, ACSL5, ELMO3, MRPL39, TPST1, MRPL2, LRRN2, TAF1C, GLB1L2, COL6A3, BMAL1, GJA3, APBB2, HAMP, TNN, FAM171A1, ACP5, NDE1, ITGB8, ALPL, RGN, LLPH, GSTA4, LRCH1, MBD5, UBB, TBXA2R, OBSCN, HSPA1A, BCHE, SUSD5, WNT11, CREBBP, BCL11B, TBCC, CELSR2, NPHS2, LY6E, MYH7B, CHMP5, LRP2, FOLR1, COPZ2, GPR37, MEST, EDNRA, PRSS16, HCFC1, CDC27, PLCH1, CERS6, LMO4, PPIL6, SLC6A9, COX6B1, TCEAL9, RIPK4, RPS6KB2, FLI1, SYNJ2BP, CHRNA1, LPGAT1, CSF1R, CALCRL, VIL1, TOR3A, MMP13, HOXB2, TNFRSF21, ZNF410, NR4A1, KRT38, PQBP1, ALDH1A1, GASK1B, EIF2B2, ADGRG1, PABPC4, FUT8, SAR1B, KNOP1, PSPC1, INHA, ARHGEF4, HLF, BDKRB2, PRSS22, SFRP5, TOMM34, SPATS2, MTERF1, IRF2, TOM1L1, GC, UBL4A, PGF, RARRES2, PWP1, PNMA1, ASB13, CDR2, SUCLA2, TLN1, SCARB2, DPYSL3, FGFBP1, RPP38, MTO1, PRPF38B, GAST, ADGRD2, IDO1, PLVAP, OGFRL1, RPS12, FHOD1, SPHK1, PGM1, SIM2, SRSF7, SYT11, ADORA3, HIPK2, SCGB1D1, C4BPA, CDC7, LAMC1, ZWINT, FAIM, HBD, NCOA6, ALDOC, DNAAF1, SSTR2, CXCL2, ANPEP, PECAM1, COX5A, CNOT8, PSMG1, GALR2, FDXR, CDH10, ZNF706, TGM1, MRPS18A, ZNF493, MET, FAM149A, RPL5, PANK3, CDO1, TIMP2, TRIM17, KEAP1, TEKT2, CCR10, SLC39A4, ZEB1, STX3, PRNP, DDR1, AGER, LSP1, SNRPC, TRIM9, PPIF, CSGALNACT2, TFPI, DEFB1, RIOX1, KPNB1, CUTA, RAVER2, MED4, PHTF1, SEPHS2, SQLE, TMEM14A, ZNF512B, PARN, RSBN1, ASB7, VAMP8, PCDHGB5, BFAR, KLK8, SLC47A1, MDH1, SIRPB1, CDC23, ANKRD46, GUCY1A2, TNFSF11, TULP1, COL6A1, RBP4, SLC66A2, PER1, LPCAT3, SKIC3, CMTR1, ARPC5L, MRPS27, PAM, RRAGB, ACYP2, TAGLN3, TXNRD2, CHAC1, VPS54, HPN, C1orf116, RERGL, SLC28A3, HACL2, TECR, EPPK1, TSPOAP1, TRIO, SLC16A7, FMO2, PDLIM4, KCNK2, ADK, UTP14C, EIF3A, TRAF6, GPATCH4, APLNR, ADRB1, CLEC10A, LPCAT1, NFIB, UPK3B, RCN3, ATP5MG, IER5, LIAS, LUM, PSAT1, SLC24A3, HYI, ABAT, CLTC, TPST2, PPFIA2, KLK6, SPON2, TSPAN8, MAST1, ASS1, SUPT5H, SLC4A1, MGAT4B, ELK3, SEMA3B, LIMS1, FBXL7, ANXA11, TLR4, LMO3, PSMD4, YLPM1, MCRS1, CHD4, MITF, HSD17B6, HFE, PITPNM1, CAPN3, LPL, MAGI2, TNC, NOL7, RBP1, RO60, NTN1, C2, ZFPL1, WWC2, DNM2, STX7, GPATCH2L, TRIB3, MED6, BAK1, FBXO41, TMEM43, SFTPD, SERTAD2, ADGRL4, ATRNL1, NDUFAF4, ATP11A, SPTBN2, MEIS2, MXD4, SIPA1L1, BBS7, DSC3, TNFSF9, IL33, CHST7, HEBP2, FMR1, ZNF264, HTRA1, RAPGEF4, BMI1, ALKBH1, NEU3, CYP2C8, ACSM3, AGBL5, STEAP3, TEK, WNT10B, TJP2, FRYL, STAG1, CARD14, EXPH5, MMP14, GPM6A, PAGE1, NID1, ATG2A, ART3, CFTR, TMEM176B, SLC2A3, CD63, PGC, GJA5, RAD51D, POLE2, RNF8, IRAK1, RSPH14, MLH3, ABCA2, TMEM177, IGFBP4, INTS9, HLA-G, EPHA3, COL15A1, SPTLC2, PBXIP1, LARP1, IGFBP7, RARRES1, HOXA4, LRCH4, STK38, CLIP4, BSCL2, WDR77, ELMO1, PLA2G1B, RGS10, GSTA1, ARG1, EPHB6, ARHGEF9, ATP10D, KIF3A, CST3, SPACA9, KLF7, KCMF1, ZFTRAF1, BNC1, ROPN1B, SULT1C2, CUL9, PTPRG, GLI1, CSTB, TBX5, CEACAM1, PSME3IP1, TBC1D4, SGCB, C1orf54, IFT20, AIPL1, STARD13, UNKL, CCNA1, EMC2, SRPX, APOC2, MFAP3, UNC5B, VIPAS39, OMD, TRAM1, PCYOX1L, ANKS1A, DNAJC12, PLXDC1, PIGT, ADH1B, CREBZF, TDRKH, USPL1, NEDD4, TIMCC, TRAM2, HOPX
Column: 12935_2021_2068_MOESM2_ESM.csv--Symbol
Caption: Compared with lung metastatic sites, a total of 1**2**  Additional file 2: Table S2. Differential expressed mRNAs detected in metastatic tumor tissues of breast cancer between bone and lung metastatic sites (bone vs lung)

Genes (1450): ZNF124, PIP5K1B, AHNAK2, IVNS1ABP, KLKB1, MAPKAPK3, ITIH1, RBBP4, FOS, ADAMTS5, LRRC15, HSPBP1, NLRP1, ZNF215, CAMK2G, MYL4, SKP1, BST1, CXCR5, DNAJB5, XYLT1, REM1, CYP3A43, PROZ, PEBP1, BLNK, TJP2, NINJ2, CALU, H2AC25, FTSJ1, CCL16, ZNF280D, WDR1, SUPT3H, MFAP5, SRSF6, KCNJ6, NPRL3, AQP2, CSPG4, GPM6B, GPX4, PROS1, NR4A1, ZNF432, CHST1, SLC43A1, KCNMB1, KRT75, PITPNC1, SPIB, FHL1, ALDH6A1, FZD9, RNASE3, DNASE1L3, TTPA, CPN2, PTGIR, HNRNPH1, VAMP1, PLXDC1, VEGFC, COBLL1, LAMP5, KCNN2, ZMAT3, MON2, CCDC68, WFDC1, GCDH, LIMS1, HOXA5, JRKL, CYP2B6, PCBP3, HOXD9, HGD, SPHK1, NYX, C6, FAM117A, IGFBP1, CFTR, CDH13, GNAI2, NLE1, COLEC11, DDX21, DRD4, FGFBP1, ENTPD5, COMP, IL33, COL4A1, MT1X, ELAC2, CBL, GLA, CCDC198, KYAT3, HADHB, DHX8, MTO1, CLEC4A, PIK3C2G, ABCB1, CFLAR, C5AR1, TPM4, ARHGEF26, ADH6, PLA2G3, MAP7D1, NKX3-2, CCN2, C1RL, CCSER2, CLDN16, PPBP, CFHR2, RGN, PI3, KRT2, GOLPH3, PAPPA, MME, KLF5, SLC11A1, HSPB2, AEN, TPGS2, SLC17A5, APOH, GRB14, HSPA1A, PLAUR, TBC1D15, IGSF1, CYP3A5, CYB5A, SNX29, RELN, THY1, ACKR1, AP3B2, ENOX1, HSPG2, ACSS3, TRPV4, HPD, TM4SF4, RPUSD2, PAK6, RIPOR2, KCNN4, AQP1, CD63, CERS2, FHIT, AGTR1, CARD14, DPYS, SELENOP, HAO1, CPEB3, CEP70, CLEC7A, SRSF10, PHTF1, CHODL, FGA, GNA15, HSD17B6, SLCO3A1, ASPHD1, LAMC1, DLX5, TAT, ACHE, SHISAL1, CYP2E1, IL6ST, GPSM3, GAS7, TRPM1, LIPG, NPTX2, SIPA1L1, S100A12, BBS9, ZNF234, F2, TANC2, F11, PLG, COL13A1, CHRM5, MASP2, TRAM2, ARG1, RBMX, CYP1A2, SCNN1B, MID1IP1, LOX, RABEPK, CCNJL, BCAN, FLRT2, RARRES2, ECHDC2, RDH5, HABP2, PDCD2, CHRND, SOX12, SLC6A1, ZGPAT, DDC, ATP4A, HGF, FOLR3, RASL11B, QPRT, ETNPPL, ISL1, CYP2D6, FRMD1, CFHR5, FNBP1L, SPACA1, ADGRG2, SLC2A2, PAOX, KCNN1, TYRO3, CD1B, MTUS1, CD70, EIF3K, SEPHS2, ALB, GPA33, GHR, HROB, STK39, ATP5F1B, KRT33B, GAL, ACO1, CBS, COL1A2, DCAF4, EPS15L1, UPB1, TMEM127, ECHDC3, ACVRL1, CAV1, TMPRSS6, RBP4, COLEC12, HOXB9, HBEGF, LGTN, ENTPD1, LIPT1, PCBD1, ACTN1, DPT, NDUFS7, MTTP, GCKR, PRRX1, MYO1E, CYP2C18, GPT, NSMAF, GMFG, MAGEL2, SELPLG, RUBCNL, SLC22A3, AMBP, GLUD1, EPHX3, ADH1A, ICAM2, OR7A17, CFL1, INHBE, NRGN, IL1R2, KCTD3, GGPS1, HSD11B1, COL21A1, IFNGR1, IER5, GBA3, SDHA, PMEPA1, IBTK, BCORL1, FCN3, XPNPEP2, ARMC8, CPB1, LRRC3, DAD1, PZP, GNMT, FAS, FLNA, CREB5, ANKH, MEOX2, CEMIP, ECI2, SPARC, CYREN, UXS1, ACTR1A, ZMYM2, QPCT, AKR1D1, MFGE8, CSDC2, CD37, MAGEA12, MAP2K3, ATP2B2, ABCD3, TCF21, SERPINA7, EDF1, HRH1, DCTN2, UBN1, SPARCL1, EDIL3, CRABP2, POGLUT1, TLE4, PPP2R2D, SERPINA5, KRT9, ZNF84, KIF21B, NDUFB5, S100A3, MYL3, SNX11, PRODH2, SNX19, PEX3, ONECUT1, RAB33B, FXYD1, DECR2, ICOSLG, SERPINF2, TMEM43, IRS2, HNRNPA3, FSTL1, CTNND2, HIP1, GRN, PLBD1, TMBIM1, MANF, IL10RB, TGFB1I1, CRHBP, TREM1, NR0B2, APOC2, TAOK1, IGFALS, PDGFA, GAS1, CXCR1, FAH, ERBB4, WIPF1, XPO6, MPHOSPH6, CYP2A13, ADORA2B, NOD2, MPC2, METTL22, NID2, PECR, IHH, APOM, ULBP2, PCDHA3, ZFX, AGXT, CALM1, LAIR2, CYP27A1, TRH, AP1S2, GSTP1, NOL3, SPP2, MPST, PGM1, GNE, NIT1, EMP3, TPD52L1, GLYAT, THBD, SPTLC3, PIM1, LRP12, CXCL6, HAO2, UNC93A, GOLPH3L, JCAD, TLR8, DDT, DENND1C, DDR2, PCYT2, CYP4A11, STMN2, SERPINA6, KNG1, EIF2B4, RASSF9, CKB, RAB6B, SLC27A3, TEP1, STK38L, ADGRE3, MBL2, AFM, ACOX2, EDA2R, SORD, NEFH, ADH1C, G6PC1, AADAC, TMEM158, SLC28A1, AUTS2, SLC46A3, RGS2, EDNRB, TREML2, CTSK, SLC47A1, ABCA8, DIRAS3, UBE2H, OSTM1, CALML5, PHF8, EPHX2, EHBP1L1, ACTR10, CHRD, CXCL9, IL24, VAV1, GHRHR, FSCN3, CORO1C, S100A8, ADH1B, LTBP2, SIRT6, B3GALT4, CLU, ACYP2, NR1I2, CETP, PRLR, GLDC, MAL, BTNL8, OR7A5, SFI1, CDC42EP3, AGT, MLXIPL, KHK, HSD17B2, ICMT, CCN5, CALHM2, HPS1, HPR, LPL, CES2, MAP4K4, IFI16, EXOC1, ZNF268, WIF1, CELF2, SEC14L2, WNT10B, ST6GAL1, C9, EPB42, GRHPR, CLEC1B, FBN1, ASB9, LPA, C1orf105, KPNA6, CD34, ANTXR1, CSF1R, MGST2, KEL, SLC35D1, SACK1E, ANKZF1, APOA1, CCL25, SLC2A5, DIXDC1, DHRS3, SIRPB1, APOA4, CACNB1, OCA2, SLC16A3, TM2D1, CEP135, SIGLEC15, ENO3, KMO, RGS5, MALL, PNP, SLC27A6, NAT2, GJA1, MRS2, FMO5, LAMA4, GLT8D2, C8G, AKAP7, STOML1, VIM, ST3GAL2, A1CF, KCNN3, SLC12A6, ALDH4A1, MYOM1, NUDT1, NDRG2, HTR2B, BHMT, NDRG4, GCAT, NOS1, AIRE, UGT2A3, ZMYM4, MFAP2, LPCAT3, AMACR, UBAP1, IL1B, DYSF, HTR3A, ZFPM2, SLC35B1, MT1E, SLC2A3, ELN, SCARB1, FURIN, F10, PDZK1, KCTD20, OTC, TNFRSF10C, FCGR3B, PLA1A, LRP10, HLF, LAPTM5, PLAU, APOL1, ATP8A1, CLOCK, DMP1, CRISPLD2, BACE2, CD5L, HPS5, MAPK7, EPM2A, CYP3A7, VAMP8, COLGALT1, DCXR, TST, NPC1, KCNJ2, SLC7A5, PMPCA, PIPOX, ELK3, TBC1D8, NEK7, DHRS1, NKRF, TWSG1, FOXC1, FOXN3, ZC3H4, PEPD, SLC30A10, TIE1, TFR2, MS4A1, MMUT, CAVIN1, PTH1R, GAS2, CHST11, ALDH8A1, HSPB7, NAGPA, KLF2, MAP1S, RAC2, RAB38, LCOR, HSD17B14, HSD11B2, CAVIN3, ALDH9A1, SPI1, KLK8, WNT16, ATG2B, ABLIM3, HAMP, DDX50, CYP3A4, CHD2, WDR33, PRG4, CCR1, COL19A1, DGKI, SPINK2, PKM, HSP90AB1, FGR, TIAM2, DIPK2B, CRP, PECAM1, DLX6, CAND1, RNF13, CD55, SNRNP70, ADI1, MED25, GPRC5D, CAT, VPS11, KRABD4, NPC1L1, THBS4, PC, ABCG5, GPR4, PRRX2, SAP18, SLC25A15, QSER1, ZNF415, ALOX12, ANK2, MCOLN1, LILRB3, NFATC1, SLC38A4, ATP6V0A1, COL15A1, TMEM164, CHN1, ACADS, PDLIM3, ERC1, RIDA, FGB, KIF26B, LGALS1, BPI, RYR1, SUOX, CD200, CCL11, OR7C1, RDH16, GYS2, NCLN, UCN, ALDH1L1, PLXNC1, NR1I3, OMD, SATB2, IL17RA, CRYBB2, GPATCH8, ADRA1A, MYRIP, RGCC, MAP1LC3B, BAX, TTR, SMPD3, AGBL2, NOTCH1, KCNJ16, TCEAL1, MORC2, EMX2, COL5A2, LAMB3, PRAME, PEX6, KCNK2, CRYL1, MPDZ, ACSM5, GPX2, SLC7A9, ZNF324B, COL6A2, HOXA11, CCND3, CXCL2, FBLN2, NHLH1, PAFAH1B2, GALNT2, GM2A, CEP57, RHOG, EPHB2, LSP1, MLC1, PTGES3, PXMP2, TGFA, SLIT2, SNF8, SOX21, RALB, ANGPTL7, LYN, MT1G, GSN, CLCN4, CD300C, USB1, ADAMTS9, NTF3, HAAO, CIRBP, SERPINC1, DAZAP1, CR2, KHDC4, CAV3, ASGR2, OGDHL, HMGCL, APOF, SP3, LBP, KHDRBS2, ODC1, PDLIM5, MMP14, JADE1, MCTP2, CFB, ADAM8, ETS1, STK17A, RALBP1, COL8A1, MKS1, MYC, ALOX5AP, TCN1, ACADSB, ITGB2, JAM3, COL9A3, AOC2, ACP5, GSTA1, PDLIM4, PILRB, ABCC2, SLC9A6, ALDH3A2, FCER2, DENND3, PDGFRB, JUNB, SCYL2, DCSTAMP, COL6A3, SLCO1B3, TBC1D30, RAP2A, FKBP14, SCML1, TMEM126B, PPP6R1, LGALS4, PTGFR, RFXAP, AHSG, NPEPPS, FCN2, PRND, SLC35F2, BASP1, DEFB1, PTPN12, HEY1, CATSPERB, CORO7, NTRK2, ZP2, DAO, MAOB, PGF, ARSL, KCND2, MUC16, CHPF2, SERPIND1, KCNJ15, CLEC4E, KLHDC8A, ARHGEF7, SLC2A4RG, DGKG, MCAM, PDGFRL, CXCL3, ABCB4, PLAAT4, CFI, SLC22A7, PON1, CLTCL1, CUX2, ITGB3, BAAT, RGL2, CD209, FOSB, S1PR4, CLIP2, GOT1, CTSG, SERPINA1, EVL, IL3RA, ZC3H13, APOA2, SMOX, ZNF682, KIRREL1, SFRP4, VWF, MAGEB2, C1orf174, SULT1A2, PLEKHA6, F9, CSGALNACT1, MINDY3, CYP7A1, TNFSF9, APOBR, C8A, PDIA5, PRIM1, SYNDIG1, TMEM176B, ELANE, DROSHA, SLC17A3, GSTZ1, FJX1, PSTPIP1, ITIH3, CDO1, ITGAE, ZC3H14, SRD5A2, CYP2C8, SUSD5, ALDH1A1, SLC27A2, ZBTB48, TGFBI, DCAF7, SV2B, SPX, CEACAM3, SLC37A4, MXRA5, NRDE2, PLEK, RUNX3, CYTL1, PPEF1, CLIC1, LRRC59, PCK1, MYO5A, ZZZ3, PORCN, PPP1R15A, HSPB1, CHSY1, TOMM70, NRP2, AZGP1, OXCT2, FAM149A, SMARCA1, MADCAM1, ST3GAL5, KCNA2, RNFT2, SAA4, TMEM255A, ADAMTS2, SIRPA, AASS, COL1A1, GFOD1, CHST2, ZNF10, ABCC6, PPFIBP1, MT1F, KRT12, ABCA5, NRN1, LY6E, TSPO, UGP2, MST1, COLEC10, MXRA8, PI4KA, FETUB, HDHD3, ELOVL2, TAGLN2, COL11A1, CA5B, CNOT2, SULT2A1, ACAN, RUNDC3B, SLC7A1, RERGL, TRIM2, WDR6, TMEM147, TBX3, ACSM3, AKR1C4, CD248, MSX1, WWP1, MAMLD1, GAMT, TF, PAX1, CRLF1, RAB31, NR2E1, ASGR1, SLF2, ZNF280A, SHOX2, TNNI1, TLR3, DUSP1, POLR2A, MBOAT2, C2, RAB4A, G6PC3, GLS2, CDHR5, DEFA4, GRAMD1C, AOX1, PROC, HOXA3, PCOLCE, MMP9, TPM2, FOXJ2, ZMYND11, SH3BGRL3, MYG1, SRSF11, NOX5, ZNF556, ZNF189, CX3CL1, NIPSNAP1, SIGLEC5, UNC5B, CLEC1A, CACNA1F, CPT2, TACC1, TCL1A, C1orf115, F13A1, PRKCE, UGT2B4, DMRT1, SERPINA10, CLMN, SIRT5, NDST2, CALCB, HOXC13, SLC27A5, CEBPA, ELMO1, TDO2, GGH, FRMD4A, BCKDHB, AGPAT4, SAGE1, IL17RB, SELL, PYGB, GC, ATP6V0C, B3GNT4, ZSCAN12, SRGN, FABP1, COL6A1, SFTPC, PDE3B, OLFM4, C4BPA, LECT2, APOE, PNOC, CYP2C9, ADGRE2, TMCO6, ALDH7A1, SGK2, APCS, BCAT1, LAP3, CEACAM1, CDH11, EYA3, BABAM1, CNGA1, DIO2, LPCAT4, MRPL28, SEZ6L2, SNCA, FSCN1, RPL41, CLEC5A, SLC38A3, TTBK2, HMGCS2, PTX3, LYST, EVI2B, PRSS12, IL7, PSORS1C2, SEC14L5, ASL, SHBG, SCAMP2, IRAK3, IBSP, GJB3, RAB26, HOXD10, CFH, RNASE4, HPN, SULT1B1, IL6, STX1A, ADAM19, MTRR, GJB1, HEG1, ASPA, LRCH1, LHFPL6, TNFAIP6, EFNA1, TUBB6, PAH, CTH, FGG, BCHE, APOC1, FMNL1, FYN, BHMT2, ASS1, POSTN, SLCO4A1, SLC6A6, RAB17, PFDN4, LILRA6, CDK10, C8B, PARP16, PPP2R3A, NOP10, C4BPB, ZKSCAN1, HTRA1, CYP4F2, CNPY3, TMEM183A, SLC29A1, ZNF528, RREB1, CHST4, VCL, ATP6V1B2, TGFBR2, SLC22A1, RGS19, TRPV2, SLC10A1, SERINC5, MRPL52, LCAT, ELF4, COL5A1, SLC15A1, PPP1R26, PPP3CB, F5, F13B, CYP21A2, TRAPPC13, UBXN8, VPREB3, ANXA10, CTSE, HGFAC, ITIH4, HDAC5, MRC2, PROX1, HR, DIO1, MT2A, ABCA6, PARM1, ASB1, SLCO1B1, REPS1, PBX1, LIMD2, FGL1, S100P, FOLH1, ARPC5L, MMP2, C2orf72, GABRG2, OLFML2B, KLK13, GRP, ITIH2, PHKG1, HAND1, FAM169A, MYH10, ACTB, CDC123, PDPN, YIF1A, IRAG2, ABCC4, RBMS1, EFNB1, KLK1, GPR52, IL5RA, SERPINA3, BPHL, LIPC, ARRB2, LRRN3, RNF114, DDA1, NSMF, PLXNA2, SCARA3, RNF128, SRSF7, ANGPTL3, AEBP1, F12, ADAM29, HPGD, NOL9, FTCD, SLC17A2, HTR3B, SLC4A1, TMUB2, SDS, ARL4A, EFHD2, C5, APOC3, COL8A2, EN1, PHYH, OLFML2A, AHNAK, PLVAP, EGF, CCDC15, TMEM176A, CP, RAB5C, AP1S1, C7, DPYSL3, PELI2, ZDHHC11, SPTLC2, RHBG, TMCC1, ITGA1, RNF19B, SLCO5A1, PTGER1, CPB2, PCK2, MSL1, COL5A3, EMP1, OR2S2, PBLD, GADD45B, TIMP2, SCN2B, HPX, KLF3, TAF4B, NIT2, PCYOX1, ALDOB, PPM1H, HSDL2, CST3, ALAD, E2F2, TENT5A, GIPC2, ARHGAP35, PPM1B, ANXA1, CRYZ, CRTAC1, CYTH4, KRT6A, IGF2BP2, RNF122, CDH2, SPAG9, ACAA1, CLEC11A, GLIPR1, COL4A6, RNH1, RAB3IL1, MNDA, OPCML, FXYD5, ZSCAN16, CLEC4M, MUL1, CLPB, HOXA10, FCHO1, C6orf15, KLK5, SEC23A, HCK, GDF11, SPRING1, PODXL, TLR6, GALT, SLTM, C3, MPC1, MUC5AC, TBC1D9, LAT2, SYNE3, RUNDC3A, SRF, PODNL1, APOB, CLC, ABI3BP, KRT6B, ACADM, RIPK4, SERTAD2, MMP13, GYPC, CSF2RB, GP1BA, DHRS9, HSPH1, TSPAN32, DEPDC5, KCNJ9, COPZ2, SOCS3, FMO3, EVI2A, CD93, HRG, EPHX1, AFF2, NR1H4, PTBP1, UBE2A, DES, COL10A1, RPS6KA2, MYO1F, APOC4, CORIN, PNPLA3, CD5, KIAA1549L, LYL1, GPR37, PEX19, KDM8, PTTG1IP, MT1HL1, SH2D3A, PCCA, MARCO, CPN1, GJB4, CYP2C19, SLC31A2, NREP, CPS1, CCL22, ENPP2, S100A9, SOCS1, HIBCH, ITGA5, MTARC2, GPX7, ADPRH, CD58, INKA2, PCSK5, SLC16A4, H1-1, MAT1A, ACP3, PRPH, TMX4, CYP39A1, LARP6, KLHL11, RASGRP2, KCNE1, CFAP43, VCAN, TGM2, ATP10A, BMP8A, BAZ1A, ALPK3, ANK1, SLC25A37, CYRIA, ADCY3, IQGAP1, CUBN, CCR8, ACADL, CYP1A1, RASSF2, PLPPR4, MAN1C1, TM4SF5, FPR1, TMCC2
Column: 12935_2021_2068_MOESM3_ESM.csv--Symbol
Caption: Compared with lung metastatic sites, a total of 1280 DEmRNAs (645 up- and 6**3**)  Additional file 3: Table S3. Differential expressed mRNAs detected in metastatic tumor tissues of breast cancer between bone and liver metastatic sites (bone vs liver)

Paper: PMC8276423
